Paper: PMC8790605
Gene lists read by software from the paper's tables and supplementary files (Rummagene). Names were converted to human gene symbols, whatever the organism studied; row order is not kept.

Column: DataSheet1.docx-2-Gene
Caption: Click here for additional data file
Genes (11): HIF1A IRS1 GPC3 NRP1 INSR IGF1 NRP2 FLT1 IGF2 KDR IGFBP4
